Paper: PMC11938659 (part 1 of 7)
Gene lists read by software from the paper's tables and supplementary files (Rummagene). Names were converted to human gene symbols, whatever the organism studied; row order is not kept.

Column: 12864_2025_11415_MOESM11_ESM.xlsx-MOLM13_comparisons-Decreasing_in_MOLM13_rel_MV4_11; 12864_2025_11415_MOESM11_ESM.xlsx-MV4_11_comparisons-Increasing_in_MV4_11_rel_MOLM13
Genes (1865): MYL9, PNMA3, SPTBN5, RTL6, FAM131A, OCLN, IFI27, ADAMTS13, SESTD1, PCDHGB7, SHISA8, VN1R1, PRLR, TREML1, LGALS3BP, SPIN3, SMAD5, FZD7, SDK2, KIF7, NXN, NPHP1, ARHGAP5, ERICH4, PHYH, SDK1, CLU, C1QA, TEAD2, MIF4GD, AGXT, UNC5A, RNF213, DSC2, ARSL, CDIP1, PHYHIP, PRKG1, SEMA6A, PCDHGA6, TMEM150B, DBNDD1, PCOLCE2, ASGR1, FGL1, TNIK, PCDHGA7, ZNF254, CDC14B, MAP3K12, CLEC4G, MTA3, CYB5A, MB21D2, DPP10, CLCN4, KRT8, CD1A, NPIPA5, FRMD4A, TTC28, ZNF736, TP63, SPIRE1, ASAP3, PTPN13, PCDHGA8, CCDC116, VSIR, TMEM187, NBEA, CIB2, LIFR, HOXB7, HTR7, RORB, CD209, PPFIA2, LGALS12, NPY5R, SULT1B1, ZNF382, CDK18, LPAR4, IL2RA, IGFBP4, PPIAL4C, RHPN2, NME3, ME3, THNSL2, NTRK3, FAM43A, MAP1LC3A, SEPTIN8, GAD1, BOC, MTCL1, BAIAP2, CTSF, ZNF284, CAV1, NATD1, PRELID2, ECI2, NRN1, AKT3, CD79B, ROBO1, HMX2, NEUROG3, SERPINF1, ZNF586, MS4A3, PROX1, CLIC6, WNT3, PLPP1, TNR, BPHL, HMOX1, CACNA1E, SYNE1, BATF2, RHOU, GZMA, ROPN1L, TMEM176B, PAX8, OSBPL5, SHISA7, H2AC25, B3GALT1, TENM3, PEX11G, PIK3CG, GPSM1, CMTM8, ICA1, TMEM229B, CDC42BPA, CLBA1, HUNK, HOXB3, GTSF1, B3GNT9, NEGR1, USP51, GREB1L, ANKRD18A, URAD, IL1B, ZNF721, C1orf198, PELI2, B3GNT2, SLC12A3, RHOC, BLK, SLC2A10, SLITRK5, VEGFC, ADGRB2, CEMIP2, DHRS2, OR1G1, ATP13A4, PAPOLB, LRRC23, ARHGAP32, SRC, IRS1, SCD5, SOWAHC, FOXP2, HCN2, CD40, PCDHB10, C2CD2, HS3ST4, COL4A2, RNF150, CTSO, SLC10A4, KLF4, CRACD, GPR82, ZBTB8A, IFITM2, ART3, CD36, WWTR1, PCGF2, TCEAL1, LRRC52, BAIAP3, C3orf18, DYNC2H1, ITGA9, ZNF611, FAM78B, CNDP2, DLX3, MYEF2, CASZ1, SFXN2, TDRKH, PGGHG, PHLDB1, HOXB9, IGSF3, EMID1, KIF3A, CDKN2B, IDUA, MPP2, CSF1, NLRP6, TESPA1, LRP2BP, LNP1, MAGI1, ZNF132, SLC1A3, PDLIM4, ZNF682, KLHL27, CTDSPL, ZEB1, SYNC, CDHR1, RGS9, GPRIN1, MXRA7, CERS4, PKD1L3, FTCDNL1, MYO3B, MVB12B, TYRP1, INAVA, IRX5, IQCN, RIMKLA, C1QL4, MYBPH, RNF215, APBA1, TNS2, GPC2, CPXM1, PCSK6, SLC12A2, BCAR1, TCN1, DMRT3, FCER1A, SYNPO, TP53INP2, TLE6, TAL1, THSD4, DNER, EPB41L2, HTR2B, CERKL, NCKAP5L, THBS1, TGFA, TCF7, EMP2, TMIE, CCDC68, SLC26A11, TMEM51, HTRA3, HSPA2, TMEM198, H1-0, NCOA1, TIMP3, ADGRG6, RAP1GAP, ARPIN, PTMS, ID3, HOXC11, PLPP3, KCNJ2, ZC3H6, HOXB2, ZNF253, SYT5, DTX4, CCDC92, GNG12, HAPLN3, CASKIN1, ACKR3, H1-10, SLC25A48, MAFB, NAV1, ALKAL1, SNTA1, HLA-DRB5, AKR1C1, SLPI, SPACA6, LCT, IGF2BP1, SIRPB2, TREM2, LMTK1, KMO, TSPAN4, RAB39A, ROCK2, TSNAXIP1, TMEM121, BIN1, CTNND1, P4HA2, KREMEN1, NKX3-2, CAVIN3, CCT6B, ZNF470, ZNF469, NPIPB8, STYK1, ADAMTS2, STAB1, ZNF585A, LRP4, CREB5, KREMEN2, NOL3, KLRC2, NEURL1, SLC24A4, FCER1G, DKKL1, PODXL, JCAD, FMN1, PGAP4, GPR162, MCEMP1, OTUD7A, TPPP, VWDE, OAS3, LAMC3, DES, RHOBTB1, DOCK9, TBX3, ANO4, KIR2DL4, DZIP3, ZSCAN23, RPS6KA2, MTARC2, GPC4, ANO10, SPATS2L, ZNF607, MCC, STARD13, DAP, PCDHGB2, S100B, KLHL22, KLRC4-KLRK1, F8, CAMK4, ZNF418, KCNMB4, EPHX2, COL6A1, SGCB, ANK1, PNMA6A, HMCN1, CCDC85A, FBLL1, GCOM1, MST1, TCF4, FAM171B, PID1, RCN1, CDA, MMP11, CSMD3, ZFP82, GRIN3A, CREB3L2, RNF157, HERC6, ANTXR1, CLSTN2, HOXB8, PAQR5, UNCX, CDC42BPB, RIN2, GLB1L3, PYGO1, MMP2, MMP9, GDPD5, AIF1L, CD1D, DNAH7, DISP3, HLF, SAMD5, UNC79, TMEM158, SEPTIN3, ZNF91, KLF12, IQSEC1, FAP, GPR176, ZNF724, ELOVL2, ZNF134, ERICH2, GYPE, DCHS1, KCND2, MKX, KLF3, ABCA1, DLG2, CDS1, LAMB2, MAML2, HLA-DPA1, SEMA4F, UGT8, NKX6-1, NT5E, CRIM1, HHAT, SRPX, MAPRE3, KDM4D, RAB36, RHOBTB3, CARD9, NEURL1B, C2orf72, PDE4DIP, TBX4, ZFP28, HNF4G, C1R, LTBP1, MOCOS, ONECUT2, OTULINL, CCND1, TOX2, PKIB, CCDC121, ADGRB3, CDH15, IFI27L2, PDPN, MPZL2, C10orf105, SLC45A1, NRSN2, MAS1, CCL2, ZNF530, RASL10A, KLHDC8B, ZBTB4, SCN11A, RAB40B, SLC1A1, DIPK1B, DCLK2, KASH5, ZNF442, CD72, DNM3, IL12RB1, NUDT16, DLX4, LYRM9, LPL, C1orf21, FAM53A, TEAD1, GRHL1, HYKK, ADCY1, RAB3B, ZNF544, DDR2, ENDOV, SMARCD3, TSKU, NWD1, TSPAN32, ALS2CL, ROGDI, TMEM233, PITX1, MMP8, HEPH, USP44, PGCKA1, TUBB2B, ZNF695, GAS2L1, GLIS3, ISYNA1, ABTB3, PROCA1, MCOLN3, HSBP1L1, HSF2BP, L3MBTL4, PLEKHH1, ZBTB42, JAK3, LGALSL, ADORA1, SHISA4, SNX21, SLC4A4, RENBP, ARHGAP44, ZNF462, STRA6, CLIP2, EBF3, PIK3C2B, RIMKLB, CCDC170, CD163L1, ZNF141, LIMD2, TBC1D16, MKRN3, NUAK1, SNED1, SCARF2, SCHIP1, RTL3, PLD3, ENTREP2, ELL2, ZNF606, OPRL1, TLCD2, ZNF525, ZNF233, MYLK, APLF, OGDHL, LMCD1, CCR1, OSR2, EPDR1, KANK2, TXNRD3, SGPP1, MRTFB, LAMA3, ACE, PPIL6, ALPK3, EML5, AADAT, DMD, POU4F2, CFAP47, ZIC2, GASK1B, PCDH7, MARCKS, VASN, PTH1R, FAM180B, ZNF614, RIMS2, CFAP46, ISM1, STC1, WASF3, AGT, RAVER2, GPR153, AKR1C3, GRID1, MFAP2, CD276, SLC1A7, TMEM132B, EFNB3, PTPRG, NHLRC3, OTOF, GLB1L2, DLL4, MAST4, TNFRSF10C, GJC1, ITGB3, CDYL2, KCNH2, ZNF737, ZNF550, ZCCHC24, TTC23, MAP3K7CL, OGFRL1, RHBDL1, MGAT4A, CNR1, DNAH17, COL15A1, MACROH2A2, SCN8A, ALDH1A3, MFSD6, MBOAT2, GAMT, RGS18, MYRF, PIMREG, LAMC1, PCDHGB3, OSCAR, SEZ6L2, FAM241B, ADGRA2, CTSV, NAALAD2, ZC2HC1A, ABAT, COL6A2, TNFSF4, TNFRSF11A, CXCL10, F2RL3, SYNGR3, SORBS1, DZIP1L, PHC1, BEX4, CLEC10A, CCDC3, MOCS1, UNC13D, MED12L, APOL3, COPZ2, STMN3, SERPINE2, ZNF568, REEP2, PTK7, SLC35D2, DPYSL4, A4GALT, PRAF2, KIFC3, HS3ST3A1, ARHGAP6, MFAP3L, ADAMTSL2, RIMS4, KIF25, APOBEC3H, FBXO44, ARHGEF28, VCAN, LPIN3, GPRIN3, LRRC75B, WHRN, DENND2D, GPR161, KCTD11, HPD, GALNT2, UNC5C, HOXA13, AFAP1, CHPF, DLC1, EVA1B, POGLUT3, GLB1L, KLRC4, FER, CIB3, ARHGEF37, TUBB4A, ETV1, LRAT, MERTK, SALL4, ZFP14, KLHL29, RAB3C, ITPKA, DEMA1, AKR1C2, PCDHGB6, HIVEP3, DNAH8, SLC35G2, AKAP7, SLC2A4RG, CASK, NPDC1, ZNF738, PHETA2, C1orf53, SLAIN1, PCBP4, EXPH5, WWC2, H4C6, SLC2A5, RNF32, G0S2, ZNF726, ZAR1, ZXDA, C1GALT1C1L, LHX6, GIMAP8, SLA2, MATCAP2, HERC5, TMEM256, LAT, SMO, CBARP, NAV2, IL18RAP, FAM20C, AHNAK2, NPY1R, YAP1, DMRTA1, NLGN2, KIAA1614, LARP6, NBPF4, MAP7, ARHGEF10L, ZNF862, ZNF30, MMP14, AVPR1B, GJA3, PTCHD4, APOBEC3G, CYBB, ZNF43, OBSCN, PAK6, MGLL, ZNF567, ZNF257, CALHM2, ABCA3, CYB5R2, RBFOX2, FBXL2, SERPINH1, DMXL2, CCDC106, CRACDL, RASSF9, NRP1, KIRREL1, NOS1AP, SLC16A13, SNCA, ATP8B2, LOX, OSMR, ZNF582, TNFAIP6, CASTOR1, B4GALT6, SLC9A9, ZNF813, ATP2B3, NECAB2, CPNE7, LAMB3, CCDC78, NLRP1, ETNK2, BMP2, OLFML2A, PDGFA, TNFRSF13C, GYG2, ADAM23, HLA-F, BACE1, PTPRS, SV2B, SPATA6, ADGRA3, RAB32, FAM171A1, SDSL, KIF21A, FGFR2, C1orf226, PARD3, MPV17L, APOBEC3F, CCDC87, AK5, TGFB1I1, DOK3, RND3, ARHGEF17, GATA6, NEDD4, GRIN2D, SIPA1L1, KLKB1, PJVK, APCDD1, DZIP1, RNASE1, VWA1, PRAC2, KMT2A, STON2, RETREG1, DOCK1, TTC8, DLG5, H3C8, ITGA11, ESYT3, MYCBPAP, ACTRT3, MYO1C, MYO1B, NRXN2, RAB42, GAB1, LRRC4, KAZALD1, HORMAD1, OAS2, CEP15, SHROOM1, ST8SIA6, ZNF502, IFI6, SLC30A4, FAM171A2, SLC16A9, ZNF358, KRCC1, SEPTIN10, PLEKHH2, GDF10, PXDC1, CYP2E1, PCDH18, TMEM169, MATN2, EDA, COL18A1, ZFHX2, SPATA17, TSPAN12, MYO7A, EBF1, OLIG2, OLFML3, BMX, IGFBP3, ARHGEF12, SPRY4, PNPLA3, PATJ, FRMD6, ZNF222, SERPING1, SCG3, DNAJC22, ADGRB1, GPR35, IGF1, RAI14, REPS2, MAGI2, NEO1, STXBP1, GREB1, CKAP4, PEG3, TLE2, HCST, ZNF577, KIF5C, ZNF117, TUB, TTLL7, PIERCE2, SEC14L2, ADAMTS9, PLTP, TRIM36, KCNJ5, NRG1, RTKN2, CCDC194, SHE, TGM4, CATSPER1, SMPD1, PPP1R13B, CCDC144A, GALNT18, NOS2, PAX5, EFR3B, TUBB3, WWC3, TRIO, PSD3, ARHGEF25, IGFBP5, TMTC1, BCL9, SIGLEC1, ZNF583, EFEMP2, ITGA2, IL1R1, ANKFN1, DYNLT2B, HYDIN, P3H4, TIGD7, HPCAL4, ITPRIPL2, CXCL3, PTPN14, SYT6, CEACAM1, CKB, P2RY1, KLHL23, PROCR, TMC7, CTSG, GPR20, ANKRD29, SLC40A1, TMOD2, TUBB2A, NHS, ANKRD22, GATM, FIGN, SH3BGRL2, PLEKHG5, ZNF229, FCRL1, B3GNT7, SHISA3, ABI3, LPCAT1, CHST6, IFI16, METTL27, CAMSAP2, MARVELD2, WLS, SEMA3B, ZNF438, HDAC11, EXOC6B, PALM, LXN, TAX1BP3, CDH6, TLCD3B, FAM50B, ZNF540, DBN1, CBS, CSRP2, THBD, IL18R1, PLEKHO1, ZNF880, SUSD1, DENND4C, EGFR, LYNX1, PSEN2, AMOTL1, CLGN, NHSL3, CRISPLD2, SEMA4G, ZNF350, LDHC, SCIMP, TCF23, ZNF541, CX3CR1, FBF1, TBC1D9, ZBTB47, C3orf80, FBP1, TTC12, ZNF595, TMEM163, GOLM1, SIPA1L2, OR5B21, HHIPL1, CYP1A1, SCARA3, DSEL, DIPK1C, TMEM145, FUZ, KIAA2012, CXADR, SPOCK1, CXCL2, C12orf56, KIF17, NFAM1, CCNO, SEMA6C, KIT, IL31RA, CBR3, STAC, KCNE5, SLC4A3, NKAPL, PPIC, FCN1, GIMAP5, TMEM121B, INA, NUTM2B, ALOX15, PTPN21, IL17D, PTGIS, RGPD8, CYP2U1, ZNF599, NLRP11, SELENOM, ZNF441, AMIGO1, GRIP1, MOV10, SLC67A1, C12orf75, TSPAN5, PFN4, RUNX3, ANKS6, DUSP9, CARD10, HIPK2, AMOT, LRRC8E, KRABD3, ASAP2, TSPAN9, HLA-DRB1, SHC3, PPP1R3A, CCNB3, PLXNA1, ZBTB38, SPIRE2, HES2, RTKN, CERS1, TNFSF12, CCDC171, FGFR3, SHC4, OLFML2B, ZNF287, MSX2, KIAA1549, SPSB2, KL, LPAR3, TMEM8B, LRIG1, KRABD2, FAXDC2, FOXC1, GNG4, TRPS1, NEFH, MPP7, GBGT1, MAPK8IP1, CCDC40, PPP2R3A, ZNF35, TSGA10IP, KCNK13, ERRFI1, PRSS51, NLRP2, PLA2G5, SFRP1, MCF2L2, ZNF256, HSPG2, ZNF8, AUTS2, CGNL1, ZNF197, DNAH14, C17orf113, ACBD7, DRAXIN, ARFGEF3, MORC4, MEFV, ARRB2, CFP, WDR31, ZDHHC11, LZTS1, ZMYND12, TNFRSF21, EPB41L1, ACP6, INHBA, EML1, ACKR2, EPB41L5, PROX2, SMIM1, GALNT12, WFS1, RHBDL3, ZNF285, TGFBI, PTPRN2, CES3, ADAMTS1, PITX2, IL17B, CCR5, CDKN2A, TMEM220, PGBD5, RIPOR1, PCBP3, CGN, MUC20, PPM1E, ZNF563, SPATA18, TBC1D8B, CLIP4, PBX1, TGM2, ZNF483, SDC3, CNIH3, GABBR1, TWIST1, PDZD8, RAB11FIP3, JHY, ZFP30, GTF2IRD1, ERG, NOTCH3, CYFIP2, ODAD3, GRM1, MYO7B, DMPK, CMYA5, HOXB6, EVI5L, CCDC74A, TRIM3, EPAS1, IFITM1, HIVEP2, DAB2, SERPINB6, RGL1, TCEAL3, CCDC180, SMAD9, CKM, ECHDC3, SH3PXD2A, GFPT2, FSD1, PCDHGA5, ZNF14, BCAR3, ENDOD1, ANKRD2, SLC37A3, ARHGEF10, GHR, ZNF772, FLRT2, CHSY3, BRD3OS, TNFRSF14, CYGB, SPTLC2, KCNJ15, ELK3, CTSW, SH3PXD2B, TGFBR1, TFAP2E, EIF5A2, H2BC26, CXCL1, BEND7, GNGT2, SNPH, PRL, PATE2, GABBR2, CPLANE1, CHRM4, FAM114A1, GABRE, TRAF5, NAV3, NR2F2, LIPE, SMAD3, IFI44L, ENAH, XKR5, GNAI1, ZNF461, HEG1, GNAL, MICALL2, GNG11, FGFR1, IKZF2, LYPD6, SCNN1D, PDE3A, PLXNA2, ZDHHC1, ANKDD1A, CPLX1, MARCO, LHX2, GPBAR1, TIAM1, NDNF, BMERB1, PRR16, TMEM132A, MYOF, FZD1, NPR3, ZNF532, GPR83, LAMA5, SAMHD1, TMEM86A, NPY, CHST13, SLC25A45, ZNF223, INPP1, PTGER4, SLC28A3, ZIC1, KLHDC1, ARPP21, NBL1, PHLPP2, LEF1, CFAP69, GUCY1A2, ADGRL2, NPTXR, CRISPLD1, DOC2B, NBPF1, ITGA3, ASGR2, PFN2, CCDC149, P3H3, CPED1, ATP7B, RAB11FIP5, ZNF385D, PTPRU, ELAVL4, HK3, SVEP1, KRT23, AP3B2, ERFE, TMEM263, SLC6A11, CCN2, IL2RB, IRX3, NR1H3, ERV3-1, B3GALT4, GPC3, FSTL4, OSBPL6, NHERF2, RAB27B, PCDHGB4, MUC12, FERMT2, ARK2C, PRDM5, NEK7, PRKN, GSG1L, HOXC6, CYB5D2, H2BC3, HOXA10, PARD6G, TCAF1, ZNF665, DLL3, EEF1A2, CD101, BEX1, STK33, FGR, SLC9B1, PALD1, ACACB, SIGLEC12, CAMK1D, NXPE3, ZNF669, SDC1, ANKRD24, PCDH9, HSPA12A, HABP4, ZNF837, SERPINA1, LAYN, ADAM11, SYT2, CDH23, SRGAP1, MS4A2, GSTM3, ZNF677, PTGER3, SYNM, SV2A, LDLRAD2, NT5C3B, ZNF93, NHSL1, ZNF594, NKX3-1, ZNF829, CCNJL, FN1, DPP4, FOXD1, MLXIPL, TFAP2C, BASP1, DPF3, EHBP1, CAND2, MX2, PTPRK, GGT1, RASL10B, ZNF572, AFDN, ZNF66, ZNF329, PPP1R3F, ANPEP, ZNF85, APLP1, PIEZO2, TRIB2, NLRP12, TMC3, ADGB, SNX9, GABRD, PBX4, FADS3, IFIT5, TMEM215, BCL2L10, MAP3K15, FKBP9, ATP6V0E2, IL17RC, CACHD1, TSPAN15, GSTT2B, HOXB13, KLF1, WNK2, SSPN, NMNAT2, RRAS2, SLC16A10, ZNF331, TMEM52, NDST3, GNAZ, THSD7A, BICC1, CEACAM4, NKAIN1, SULT4A1, PLXND1, ZNF71, ASPNAT, PI15, CDKN1C, MYEOV, DPF1, DAB2IP, KCNK10, ZNF878, RGL3, DIRAS1, MNDA, MYLK4, CACFD1, IAH1, RDM1, KIRREL2, TNIP3, CBLN3, FNBP1L, TRAPPC6A, SPRY2, TRPV3, BRSK1, ABCA13, KLF15, NPAS2, DENND5B, ZNF559-ZNF177, CEP112, CXCL8, C14orf132, MYH10, SPARC, TF, GPR15LG, ALDH1A1, VASH2, BAHCC1, CD1C, FCHO2, ZBTB46, CD226, LBH, BMPR1A, STOX1, WSCD1, CYP7B1, ZNF649, NT5C1A, DIPK1A, GSPT2, OTX1, OPTN, ENOX1, SCML1, CAPN5, SCN5A, STAG3, ABCG1, CELSR1, GNB3, HMX3, LRRC37A3, RNF217, DOCK6, RHBDF1, ISL2, ZNF883, UBA7, HAND2, SLC35E4, SOBP, SLC2A6, NAP1L5, RIMS3, C3orf70, ANXA6, SLC22A31, ARAP3, TNNT1, TRIM61, IFT46, SEMA3C, ZNF486, MGMT, NGFR, TSHZ3, HYLS1, RHOH, LHFPL6, GLCCI1, ACVRL1, NYNRIN, TCEAL9, SRGAP3, RHOB, ARMCX4, ADAM19, RGS3, PAQR9, CFAP221, ANKRD20A1, PDYN, SH2D4A, POMZP3, FBLN2, NFIX, LGI2, OPN3, APBA2, PPDPF, TUSC1, SLC41A2, ALDH2, ZNF615, SP140, CNTNAP3, ESR1, KDELR3, EDNRB, ATP1A2, FNDC10, ENPP6, OSCP1, ARHGAP22, ACTL8, LZTS2, ATP8B1, PDZD4, CTF1, PCDHGA10, TGFBR3, GPRC5B, CAMK2N2, DTX3, RTL8B, FPR2, ODAD2, CAMK2B, SMYD3, ZNF680, MEGF6, C5, ITGA2B, PRDM6, SYDE2, BICDL1, P2RX6, KCNQ4, SPATA9, INTU, ROBO2, WNT7B, CCDC85C, LRRC3, SERPINB9, FAM169A, ABCB11, ZIC4, AMOTL2, ZNF425, CYSLTR2, C3orf52, CHST3, RUNDC3A, PCDHGB5, PCDH20, ITGA1, WNT5A, TTC7B, TTC39B, ZNF501, PDK4, PPM1N, LIF, ATP8B4, MAP4K1, RSAD2, EYS, POU3F3, CHSY1, RBP4, ZNF573, ADSS1, COL11A1, CTXN1, BSN, TRPC1, TLCD3A, KIAA0408, HEYL, KLHL3, CAMK2D, HDX, GMPR, PSMA8, LRP1, ZFP92, NRBP2, HELZ2, ABCD2, ZNF404, CCDC188, IL12B, INPP4B, UNC5B, DUSP4, PTPRF, MRAS, SECTM1, CCDC80, TMIGD3, ZNF585B, SHANK3, ADD2, CLCN2, FZD6, RILPL1, NIPAL4, ALDH7A1, SLC46A1, CCDC9B, TTC36, SLIT1, RADX, PCDHGA9, MLPH, ODAD4, ZNF432, FERMT3, KCNS1, C1QTNF6, MAP4K2, SLFN12, PCLO, ZNF850, SLC24A3, SIGLEC5, CC2D2A, MSRB2, LHFPL1, ZNF816, AGBL2, DOK4, PRTG, PLD2, DNAAF8, ZNF433, BACE2, NFATC4, TANC1, FGFR4, CPEB1, ADAM29, CD163, MYO1A, CNRIP1, BEX3, RAB3IL1, NOS3, HSPA1A, SGSH, CPNE4, RPH3AL, LYPD6B, KIF1A, TMC6, TP53I3, SEMA4A, RTN4R, ARHGEF26, KLRC3, LTK, SLC30A3, ADCY6, NDN, ZNF488, C10orf143, KCNMB1, PKD2, WNT9A, RAB26, DNAJC12, CASS4, ZMAT1, FZD9, MYZAP, ITGA6, SACK1H, BANK1, ARHGEF16, LRRC41, DAPK1, THAP10, TOM1L1, CEP170B, TMEM47, COL1A2, IL4I1, TCF7L2, FAM167A, RXRA, PREX2, MAGI3, DHX58, TSPAN2, IRF4, FZD4, PERP, SGMS2, TCEAL4, MANEAL, POPDC1, B4GALNT3, MAGED1, SFTPD, HSD11B1, GPR157, GFRA2, BCAM, RAB15, FAM135B, DCHS2, TTPA, KANK4, CMBL, MDK, LRP6, ZNF221, HOXB4, PAPSS2, INO80B, TMEM54, UFSP1, ZNF347, ANKRD35, TERT, CARD11, OBSL1, PTK6, PDGFD, BBOX1, UGCG, DLX6, RADIL, MOV10L1, WDR17, STXBP6, STS, PRXL2A, SHISAL1, CFAP263, CACNA1D, TMEM25, OLIG1, CYP2B6, BATF3, NKD1, LTC4S, FARP1, RAPGEF2, QRICH2, SVIP, EGFL7, CLMN, PROSER1, MAP1B, NEDD4L, ACOXL, EML6, GBP4, SESN3, ID1, GRAMD4, TEX19, CCDC74B, IGFBP2, CSPG5, FMNL2, SPTBN2, RASSF8, GSTM2, ARHGEF11, PLS3, PLAG1, RFTN2, ZNF320, ZNF571, NRIP1, TG, NMT2, KALRN, CCDC24, FAM13A, ZNF426, PDE7B, KIAA1671, TMEM37, XKR6, HPSE, FZD8, APBB1, CEMIP, CNGA4

Column: 12864_2025_11415_MOESM11_ESM.xlsx-MOLM13_comparisons-OVERLAP_Decreasing_in_MOLM13_in_all_comparisons
Genes (898): IAH1, PELI2, MCF2L2, EFEMP2, DNAH8, SOBP, DNAAF8, KLHDC1, CAMK1D, FBP1, CTSW, ID3, KCNQ4, TGFBI, ARHGEF11, SEMA3B, ITGA3, FCER1G, ALDH7A1, PDGFD, GALNT2, GHR, VN1R1, SGCB, B3GALT4, ZNF461, LAYN, WNT7B, AKR1C3, ZNF850, TCF7L2, DRAXIN, CNRIP1, TMEM263, CARD11, TLE6, NOS1AP, LAMA5, GSPT2, THSD7A, SYT6, ERV3-1, KIRREL2, PPP2R3A, RNF215, NHLRC3, MGAT4A, PAQR9, INPP4B, AMOTL1, TIGD7, IGFBP3, GPSM1, SLC41A2, TCEAL4, ACACB, SLC35D2, TMTC1, NAV2, SLC12A2, COPZ2, TGFA, ATP6V0E2, ITGA9, TRAF5, FZD6, ADSS1, BCAM, SDK1, ADAM19, LYNX1, ZNF572, CYB5R2, ZNF350, ZNF530, APOL3, FAM114A1, PTK6, ZNF772, ZNF284, PERP, PROSER1, SERPINH1, ZNF649, TBC1D9, P3H4, ZMAT1, BSN, ECHDC3, CACFD1, KLKB1, FMN1, FMNL2, PRAC2, PGBD5, GSTT2B, HHIPL1, ACTRT3, KRABD2, ZNF567, OTX1, NBEA, PEX11G, TRPS1, H1-10, ITPRIPL2, CPEB1, CERS1, MAFB, ZNF615, ZFP92, DAB2IP, CXCL1, TIMP3, CCDC85C, SNPH, PDK4, TDRKH, PTPRF, MICALL2, KIT, C1orf226, PKD1L3, LGALSL, PPIC, GOLM1, SHANK3, PRDM5, ZNF738, CYP7B1, SRC, CMBL, PTGER3, RBP4, ADCY1, CHSY3, SLC35G2, HSF2BP, SERPINB9, ZBTB47, TP63, BACE1, ADGRA3, CBLN3, BCAR3, ENAH, CD209, ABCB11, EXPH5, TSPAN15, DAB2, STAC, MOV10, HTRA3, HMOX1, FNDC10, OBSL1, GDPD5, ZNF197, RAB36, TMEM169, TOX2, NHSL3, CCDC68, EVI5L, PROX2, COL18A1, ZNF721, HAPLN3, GRIN3A, TGM4, SVIP, AMIGO1, OLIG1, SLC46A1, ZNF736, CLU, ZNF586, STOX1, VEGFC, PCGF2, ALPK3, ZNF541, MAP1LC3A, SIPA1L2, HLA-F, H3C8, ATP7B, ZNF382, DEMA1, TGFBR3, CHST3, BEX4, OSBPL6, KRT8, ZNF35, SPATA18, PCLO, FOXC1, PCSK6, GMPR, ICA1, TXNRD3, FZD7, KANK2, GIMAP8, SYNE1, ZXDA, ACE, KCNMB1, RGL1, GATA6, CYP2U1, B3GNT7, MYRF, C14orf132, DLG5, ZNF550, SYNGR3, CX3CR1, FAM241B, ZNF614, STARD13, DENND4C, SLC30A4, KIAA1671, LAMC3, OLFML3, RORB, SHE, GSTM2, WLS, TMEM54, MAML2, CACHD1, PPFIA2, ADAMTS13, RAVER2, MAP7, DNAH7, NYNRIN, ACKR3, KCNK10, ZNF320, CCNB3, CEP170B, SMPD1, DNAH14, JCAD, ZNF813, PDYN, GRIP1, ARHGEF10L, NMT2, SALL4, ARHGEF10, SLC67A1, MERTK, SEMA6A, BEX3, BCAR1, GATM, KCNS1, EXOC6B, ZNF544, DOCK6, PDE3A, LRP4, ADAM11, RAB3B, CALHM2, ASPNAT, MOV10L1, PPP1R13B, YAP1, APOBEC3G, FAM171A1, MFSD6, RIMKLB, CD79B, BEND7, ZNF582, UNC5B, OAS3, C5, MATCAP2, P4HA2, MYO1B, RIMS4, TRAPPC6A, TNFSF4, RAB11FIP5, IFIT5, PAQR5, DKKL1, LGI2, TNFRSF11A, AP3B2, IQSEC1, ARK2C, GTSF1, BIN1, DAPK1, TRIB2, IGSF3, ETNK2, KLHL3, CAND2, ME3, CTSO, RND3, ROGDI, LTBP1, CERS4, MSX2, NUTM2B, AIF1L, CAMK4, RHOU, RNF217, CDKN1C, NEGR1, PFN4, PCOLCE2, OCLN, EMP2, RIMKLA, FGFR3, KIF21A, APCDD1, MYO7B, KIRREL1, KLHDC8B, NKX3-2, C17orf113, VWDE, NKX3-1, SGMS2, RTKN, CTNND1, CDA, HEYL, PNMA3, RAB3IL1, ZNF418, CKM, PCDHGB7, TMEM150B, TMEM229B, CKAP4, FAM169A, WDR31, PLD3, RNF213, C1GALT1C1L, ADORA1, HLA-DRB5, PLEKHH1, DIPK1A, LRP6, FNBP1L, CCDC24, TNNT1, FBXO44, MOCS1, EFR3B, SAMHD1, MBOAT2, HLA-DRB1, AKT3, DBNDD1, NUAK1, GLCCI1, WWC3, CRISPLD1, PCBP3, TGM2, DENND2D, NR1H3, GPC3, BRSK1, OPRL1, FGR, SERPINB6, KDELR3, ROBO1, PIEZO2, GPRIN1, PTPRG, ASAP2, KLHL23, LRRC75B, ADD2, CLIP4, MAST4, SYDE2, APOBEC3F, ABAT, SH3PXD2B, WNT3, SLC9A9, SLC25A45, MAGI1, ACP6, MAS1, C1orf21, LMTK1, RENBP, SLC1A1, KRCC1, LPL, ZNF117, PAK6, PPP1R3F, RASSF8, IFT46, GNG11, DOK3, ZNF256, ADGRA2, PRELID2, CPLANE1, TBC1D8B, SNED1, ITGA6, HPCAL4, NR2F2, TCEAL1, MMP11, CLIC6, HUNK, HOXB7, C1QL4, CLCN4, TCEAL9, LPAR3, HNF4G, ERICH2, NAV1, SPIRE2, ABCG1, AMOTL2, FPR2, CGNL1, CEP112, POPDC1, RDM1, ECI2, GPR15LG, CYP2B6, RGS3, HIVEP2, COL6A1, HK3, G0S2, FTCDNL1, SPIN3, HIPK2, ADGRL2, GNAZ, TTC8, GBP4, EPAS1, ZNF71, REPS2, PSEN2, FZD8, KIR2DL4, DUSP4, RNF157, PBX4, ANPEP, IFI6, TMEM176B, CTDSPL, CNIH3, ZDHHC1, BMERB1, KRABD3, PID1, ENDOV, CTSG, TLCD3A, SLFN12, GAB1, TSPAN2, CDC14B, SH3PXD2A, EBF1, DTX3, MDK, SMIM1, TMEM37, RPS6KA2, ANKRD24, DCHS1, ZEB1, SDC3, CDC42BPB, TUBB2A, SMO, ZBTB46, B4GALNT3, UBA7, SMAD3, PARD6G, MOCOS, CYB5A, HOXB3, CASZ1, MATN2, NXPE3, CC2D2A, SEPTIN3, ONECUT2, PCDHGA10, KIAA1549, PRXL2A, CHST6, DOCK9, HSPA2, ACKR2, ANK1, C2orf72, ZBTB38, ZNF426, KREMEN2, FZD9, KLHL22, ZNF665, HABP4, CDS1, SCNN1D, NFAM1, RAI14, ELL2, TSPAN32, ADAMTS1, USP51, SRGAP1, LBH, CEP15, RRAS2, LARP6, DHX58, ANO10, SNX9, PI15, XKR5, TMEM132B, COL6A2, ARFGEF3, SECTM1, IGFBP2, KIF7, AGT, ZNF91, ACBD7, NLRP6, EDNRB, SMYD3, GALNT12, EEF1A2, EGFL7, CHST13, OBSCN, CFAP263, RCN1, IL1R1, EIF5A2, F8, GASK1B, IRX3, ZFP14, ZNF488, APLF, SH2D4A, TFAP2C, SLC40A1, STAG3, SLC9B1, CPNE4, ANKS6, SDSL, NXN, DZIP3, C1orf198, HOXB13, ART3, TTC23, SLC1A3, GPC4, ANTXR1, ZNF611, SESTD1, DYNLT2B, SLC22A31, BACE2, CMTM8, PKD2, CIB2, LYPD6, GYG2, TEAD1, FKBP9, ZNF141, ZNF525, ARHGAP6, PTPRS, CD276, SLC10A4, TMC7, LTC4S, RHOC, ZNF469, PTMS, PTK7, SH3BGRL2, MPP7, KLF3, BANK1, ZMYND12, SLC35E4, CD163, NPAS2, KCNJ2, ARHGAP22, NT5C3B, EPB41L5, LYRM9, RIMS2, KCNJ15, MAP4K1, SGSH, ERG, CCDC171, P2RY1, MVB12B, ATP8B4, PATJ, PTPRU, RTL8B, GPR157, KANK4, ALDH2, CGN, C1orf53, CLGN, SNTA1, SESN3, ZNF432, TNFAIP6, ARHGEF17, MPV17L, JHY, NFIX, SERPINE2, SEMA3C, SCML1, NEURL1, CARD10, MYH10, ZNF438, ARHGEF25, MFAP3L, PIMREG, TCAF1, ARHGEF16, CCDC180, DUSP9, PHC1, PSD3, FN1, BATF2, SPTBN5, SPATS2L, ARAP3, PXDC1, ZNF358, PRR16, SCD5, NHS, ITPKA, PRLR, RPH3AL, SPACA6, MCC, MYLK4, SULT1B1, MARCO, ZNF724, GTF2IRD1, PPDPF, P3H3, PNMA6A, DPF1, KCNJ5, RHOB, ZNF132, DENND5B, ARHGAP32, LRRC3, RTKN2, CKB, MED12L, DMRT3, TMEM51, BAIAP2, B4GALT6, MCOLN3, LYPD6B, C1QTNF6, ARPIN, TRIO, HERC6, TLCD2, CACNA1E, ABCA3, UGT8, ZNF8, OTULINL, HEG1, SHROOM1, GRIN2D, NEO1, PLTP, MSRB2, ANXA6, OAS2, ZNF347, DMD, PAX8, RETREG1, KCNK13, IFI16, RAP1GAP, KL, TFAP2E, AADAT, CTSV, USP44, MAP3K7CL, TG, CDK18, MYCBPAP, MARCKS, ZNF532, NBPF1, SGPP1, PALM, ALOX15, ITGA11, SP140, MCEMP1, SYNPO, C2CD2, ZBTB8A, SHISA3, LTK, ABCA13, SCN5A, ZNF585B, RSAD2, ZNF606, MIF4GD, MX2, CCN2, RAB32, CAPN5, AKAP7, CAVIN3, GREB1, ZNF501, MRTFB, RIMS3, NCOA1, IFITM1, THNSL2, CD163L1, SFRP1, RAB3C, ZNF577, SORBS1, LRP1, SDC1, RAB15, CELSR1, SMAD9, TNIK, MAP3K15, CLSTN2, MGLL, ARMCX4, LRIG1, NPTXR, ZNF253, GSTM3, LIPE, SCN8A, BMPR1A, CASS4, SHISA4, ALS2CL, MTARC2, KASH5, TMEM25, MPP2, SLC2A10, DZIP1L, CATSPER1, ADCY6, CRACDL, CCDC149, CARD9, H1-0, APBB1, C3orf80, HSPA1A, HDAC11, ALDH1A1, SMAD5, THBS1, TCEAL3, EPHX2, TMEM86A, IL18RAP, ZNF470, FOXP2, FAM13A, OLIG2, SMARCD3, MNDA, CFAP47, KLF4, TTC39B, THSD4, TMIGD3, C1R, EML5, ZNF695, CDH23, ZFP82, MACROH2A2, TMEM121, WWC2, NRSN2, DIPK1B, ARPP21, WNK2, DNAJC22, MST1, GPRIN3, GNAI1, MAGI2, RTN4R, SEMA4F, APBA2, ESYT3, SIGLEC5, GGT1, ZNF223, TF, STXBP6, ZNF93, LRRC8E, CES3, SLC24A4, NEURL1B, LAMA3, ZNF862, HOXB4, TBC1D16, ZNF287, CERKL, RGS9, SFTPD, FGFR1, MYL9, ATP8B1, ARHGEF28, ZC3H6, CCDC92, TSHZ3, NWD1, INPP1, PTGER4, NEDD4, PAPSS2, SV2A, ZBTB42, MORC4, NEDD4L, TSKU, FERMT3, A4GALT, ITGA1, MEGF6, CCDC40
